Paper: PMC5462482
Source: Rummagene, which extracts columns of genes from supplementary tables. Genes are given as human symbols even where the study used another organism, and not in the table's order.

Column: medscimonit-23-2625.nxml--Gene
Caption: for 60 genes significantly down- or up-regulated by c-Abl/Arg gene silencing are presented in **Table 2**  30 down/up regulated genes by c-Abl/Arg knockdownGeneMCF2KLHL13ROR2MAPK4FZD3CYFIP2RNF182ST8SIA4MCTP2IL31RATMEM47KMOZFHX4NEGR1SYDE2CIDEBOAS1BACE2SCUBE1ENPP1SGK196ATP8DGKHPDE3APTGS2NR4A3FAM91A3PRN7SL2PRKAA2PDE4D
Genes (8): DUT, ELF3, HOXA7, NRP2, PDE4D, PDGFA, SERP1, TSR3

Column: medscimonit-23-2625.nxml--Down-regualted
Genes (28): CSF2RA, DUT, ELF3, GPX3, HOXA7, IFI44, INA, KRT16, LXN, MAGEB2, MAP1B, MCTP1, MECOM, MNS1, NAP1L2, NLRP1, NRP2, OLFM1, PDE3B, PDGFA, SERP1, SLC9A2, SLCO2A1, STARD8, TP53I11, TRIB2, TSR3, VCAN

Column: medscimonit-23-2625.nxml--Unnamed_3
Genes (28): BACE2, CIDEB, CYFIP2, DGKH, ENPP1, FZD3, IL31RA, KLHL13, KMO, MAPK4, MCF2, MCTP2, MT-ATP8, NEGR1, NR4A3, OAS1, PDE3A, PDE4D, POMK, PRKAA2, PTGS2, RNF182, ROR2, SCUBE1, ST8SIA4, SYDE2, TMEM47, ZFHX4
